Paper: PMC6906393
Gene lists read by software from the paper's tables and supplementary files (Rummagene). Names were converted to human gene symbols, whatever the organism studied; row order is not kept.

Column: 41419_2019_2148_MOESM9_ESM.docx-0-Gene_Name
Caption: (Fig. 3c). The MS results suggested that ODIR1 physically interacted with multiple proteins (Table S**2**)  Table S2
Genes (37): HNRNPDL, TF, FBXO25, ELAVL1, LTF, HNRNPAB, HNRNPA1, A2M, NABP1, H4C1, ATP8B1, HNRNPH1, ZNF518A, CUL3, H2BC12, ALB, ABCA7, DSP, HSPD1, PRSS1, HOOK1, ANXA1, ANXA6, ANXA2, FABP3, H2AC12, SSB, ATP5F1A, NOP56, ITSN1, APOA1, MYH9, PCCB, LRRN4, TOGARAM1, AHSG, BARD1
